Source: Rummagene, which extracts columns of genes from supplementary tables. Genes are given as human symbols even where the study used another organism, and not in the table's order.

Genes (103): ALPI DES CATSPERT TCHH APOC1 RAPGEF3 C1QL4 ROBO3 RAB39B ARHGAP45 SEMA3G KCNT2 FMNL2 TMEM200B PPP1R14B PRDM8 CILP2 ACSM3 SH2D7 DHX40 VGF LRRC20 EPHB2 DDN CHDH NACAD LOX MATN1 KCNH3 CD6 IFITM5 CNIH2 TCEAL2 PDE2A HMX2 RBM38 NPAS4 CHST14 SRRM3 PRSS35 SLC43A3 CNTN4 TMEM52 C2orf92 LYPD6 PRX TIGD3 STX1B PRSS36 MEX3A MPP2 B4GAT1 PNMA2 CDH23 DUSP2 SLC7A2 GPR137C IL27RA F2R PROM2 AP3B2 STMN3 SPTBN4 F2RL3 SIX3 NUDT15 YPEL3 LRRC3 CCDC74B NWD1 WNT5B MAST1 UCK1 P4HA3 NT5DC2 PDZD4 EMILIN3 GLO1 MYH3 COL16A1 KIFC1 FGA GBX2 HCN1 CIITA THNSL2 POGLUT3 RND2 DPYSL4 SHFL SIX2 ARL10 ZNF469 FST EFNB3 LSM14A DACT3 DLG3 PALM3 DISP2 RASL12 USP51 EML5
Column: supp_078872.121_Supplemental_file1.xlsx-Sheet1-Post-transcriptionally_upregulated

Genes (101): IFITM5 DUSP2 CILP2 GLO1 PRX THNSL2 SIX2 RASL12 LYPD6 POGLUT3 F2RL3 VGF TMEM200B EML5 LRRC3 MAST1 CNIH2 YPEL3 PPP1R14B B4GAT1 COL16A1 PRDM8 PNMA2 ZNF469 MPP2 RAPGEF3 C1QL4 CNTN4 NACAD ARL10 SRRM3 C2orf92 DACT3 RAB39B ROBO3 LRRC20 DES NUDT15 DPYSL4 MATN1 CDH23 DISP2 PDE2A SH2D7 STMN3 LOX TCHH PRSS36 CHDH RND2 NPAS4 SHFL FMNL2 TCEAL2 AP3B2 NT5DC2 PALM3 EMILIN3 KCNT2 CIITA PRSS35 TIGD3 NWD1 EPHB2 GPR137C DHX40 LSM14A MEX3A F2R PROM2 CD6 STX1B IL27RA APOC1 KIFC1 UCK1 HMX2 ALPI CHST14 SLC7A2 FST KCNH3 CATSPERT DDN HCN1 SIX3 EFNB3 P4HA3 DLG3 TMEM52 CCDC74B PDZD4 USP51 RBM38 ACSM3 SEMA3G SLC43A3 FGA WNT5B MYH3 GBX2
Column: supp_078872.121_Supplemental_file1.xlsx-Sheet1-Unnamed_1

Genes (250): MAPK3 TMC6 TNFRSF25 CLEC2D CIMAP1B CKMT1A LMNB2 RHBDL3 ST8SIA5 VSIG2 RTN2 HSD3B7 LRFN1 KCNH2 GLYATL2 KREMEN2 RCN3 KCNB1 NMRAL1 STAC2 DRC11 CUTA RASSF2 AIF1L IGFBP5 HHIPL2 IRS2 MESP2 C1QL1 ADAMTS10 HMOX1 SCAMP5 CHRND ITPK1 SULT1C2 NOS1AP TRHR TLN1 BRSK2 FIBCD1 KCTD15 SALL2 TRIM71 NID1 SLC14A1 BATF3 IL22RA1 TNS1 CTXN1 CACNA1G CORO2B TOGARAM2 IL6ST GPRIN3 NUDT8 XKR9 DAPK2 YBX2 IGSF3 GNAO1 COL25A1 CPNE2 CYB5R2 NFATC1 TP73 FAM124B PECAM1 MYB WWC1 SPIRE2 FCHO1 FBN2 MGAM ATP2A3 LGI2 FBXO41 PLCB2 DBNDD1 PALM THEMIS2 MEGF6 TSPAN11 SEMA6C RAB3IL1 ITGA11 GALNT16 ZNF853 GLYATL1 VSTM4 NXPH4 CORO1A ADCY1 LHX6 PNMA6A PURG CFAP65 OGDHL ZNF804A KHK KCTD16 C5 KCNAB3 NEURL1B ANOS1 SCN8A ADAM11 TUBB2B CNTFR CYP26B1 EXTL1 DAB2IP CCDC74A MAPK11 TCF7L1 PHACTR3 CHSY3 SEMA6B CYP24A1 SYNGR3 GNG4 PTPRN GAMT ERVMER34-1 CASKIN1 PCSK4 ZDHHC14 ACHE CSPG5 PARP15 DCHS1 SYCE2 MDGA1 CDHR2 LRRC36 FSD1 CACNG4 PLPPR3 BCL2 APCDD1 PGF CLXN LTK REEP2 WSCD2 IL17RD ELFN1 DIRAS1 SCN5A TOX2 ADAMTS7 MDK FGFR4 SLC2A4 TAMALIN SVEP1 DPF1 TMEM200A HPGD NPNT OBSCN DUSP15 NOTCH3 CELSR1 C1orf226 DTX4 KCNG3 BSN CFAP161 LSP1 NT5M RBPMS2 GPR161 PPP1R1B NHSL2 POU2F3 CIB2 TCAP LINGO2 GABRR2 EBF4 GFI1 SYT10 TLE2 SLC26A11 PPP2R2C SH2D5 SCARA3 SAMD14 WNT6 EFNA3 TMIE CCDC122 B4GALNT4 CELSR3 KCNMB4 GRIN1 CAPN5 FBLN1 NFIB PGBD5 SCN1B SLC22A17 MEIOB SBK1 GDF11 TNFRSF1B RAB39A LZTS3 SHC2 ZFYVE28 PAOX OPRL1 LINC02798 SNTG2 PRR5 GPR173 CHRNA9 RIC3 F10 SYT12 EDA CELF5 PLP1 SEPTIN3 ENHO SPSB4 DLX4 PKDCC VASH2 S1PR5 CSF1 ITPKA DISC1 SEZ6L2 SPON2 SYCP2 ZFPM1 BRME1 GPRC5B ACP7 SLC17A7 GRM2 RIPPLY3 ONECUT1 PLEKHA4 ETV1 LHX2 GPR153 MERTK SLC29A4
Column: supp_078872.121_Supplemental_file1.xlsx-Sheet1-Transcriptionally_upregulated; supp_078872.121_Supplemental_file1.xlsx-Sheet1-Unnamed_6

Genes (94): DYNLL1 RGS4 BMP3 ARPP19 GTF2F1 MAP1LC3C GNG5 NCKAP1L TMEM273 IRF6 PARP1 PPP4C LMAN1 EEF1B2 TMEM9B IFIT5 F11R SDC4 SFT2D2 UHMK1 PTGES3 ITGA4 MAGED4 KERA TOMM22 YARS1 KCTD20 TMTC3 TMEM14C FAM199X CYSLTR1 ANXA3 UBE4A ASAH1 TWF1 C1QTNF1 GMFB PDE12 PPIL1 IL31RA SCYL2 CAPZA1 ZNF80 ULBP2 BCAP31 NUAK2 DCP2 NR2F6 MPZL3 TFPI C3AR1 TMED2 MAT2B YWHAZ APOL6 TMEM33 CPA4 VTI1B MTLN SDCBP ENO1 GPRC5A HBP1 CCDC117 PPARA IFI44L GPR50 SCD GM2A MOB1A GLTP ADPRH ELK1 EPHX4 DUSP26 GALNT3 SSR3 AOC3 CERKL PSMC4 IBTK KCTD2 PRKAB2 SPRYD3 TM4SF1 TARS3 ADIPOR1 LSM11 ADGRF5 GDE1 COPB2 NRG4 CGB5 CXCL8
Column: supp_078872.121_Supplemental_file1.xlsx-Sheet1-Post-transcriptionally_downregulated; supp_078872.121_Supplemental_file1.xlsx-Sheet1-Unnamed_11

Genes (99): SPINK1 TLR3 SORL1 COL4A6 BCAS1 ITGA3 ZNF365 ANKRD1 LAG3 ABCC2 TNFAIP3 SLC26A7 SERINC3 TRIM54 FGF1 HRAS ALG10B SPP1 TPRG1L NECAP2 SYNPO KRT5 GPD1 HSPB8 AKR1B10 FAM156B ATP1A2 CCDC190 SH3RF2 SH3TC2 SLAMF7 CCND1 HSPB7 CFAP221 ADGRG1 PLAC8 CAV2 VPS25 CGB8 CHI3L1 MT1E KARS1 MMP7 MYBPH VXN RGS6 TMPRSS2 COL19A1 SLC16A12 ATP6V0A4 SYT15 IL7R AP2S1 ABCA13 BTG4 AOX1 UBE2L5 TMEM184A HYAL4 AJUBA TRDN CREG1 S100A2 TRIM55 MYPN FPR1 MMP19 ODAPH CD164 PIWIL2 AFP ITGBL1 BEST3 TCF23 CCR3 PORCN CCN1 HOATZ JPT2 GLP2R CDK15 P2RX6 DAZAP2 CPD PERP PROK1 TNFAIP2 BIRC3 AP1M2 GPR39 ISCA2 NRAP SERPINB7 PZP ADGRG6 TRIML2 ELAPOR1 LIPG CASP1
Column: supp_078872.121_Supplemental_file1.xlsx-Sheet1-Transcriptionally_downregulated; supp_078872.121_Supplemental_file1.xlsx-Sheet1-Unnamed_16

Genes (17): KIFC1 NID1 XRN1 GLO1 DIS3L2 NUDT15 EFNB3 ZNF853 DIS3 XRN2 EMILIN3 PES1 HPRT1 GAPDH TP73 DIS3L GRM2
Column: supp_078872.121_Supplemental_file3.xlsx-Assay_information-TaqMan_assays_used_in_this_study

Paper: PMC8457002
